Paper: PMC4403236
Gene lists read by software from the paper's tables and supplementary files (Rummagene). Names were converted to human gene symbols, whatever the organism studied; row order is not kept.

Column: NIHMS635306-supplement-8.xlsx-Sheet1-Unnamed_5
Caption: both SNVs and indels. On average, genes were covered with a depth of 58.3 (**Suppl. Table 10**)
Genes (21): C16orf82, CLK4, CXCR5, FAM186A, FBXO27, KANK3, LOXL2, MEX3C, NAP1L2, NPAP1, NR1H2, NUDCD2, PCDH11Y, PCSK2, SNAP25, TMOD1, TP53, TPD52, UBP1, WIPF3, ZNF80

Column: NIHMS635306-supplement-2.xlsx-Sheet1_2-Unnamed_5
Caption: panel of 149 “AML/MDS” genes in an additional 89 patients with t-AML or t-MDS (**Suppl. Table 4**)
Genes (11): AFDN, DMRT1, DSCAM, ETV6, KMT2A, MIPEP, MLLT3, RASAL2, RUNX1T1, TSPEAR, TYK2

Column: NIHMS635306-supplement-2.xlsx-Sheet1_2-Unnamed_6
Caption: panel of 149 “AML/MDS” genes in an additional 89 patients with t-AML or t-MDS (**Suppl. Table 4**)
Genes (6): CAPN11, KMT2A, MLLT1, RUNX1, TSPEAR, TTC3

Column: NIHMS635306-supplement-4.xlsx-Sheet1-Supplementary_Table_4_Extension_genes
Caption: revealed that TP53 mutations were associated with poor risk cytogenetics and a worse prognosis (**Suppl. Tables 6**)
Genes (29): ABCA1, ABCA10, ABCA12, ABCA13, ABCA2, ABCA3, ABCA4, ABCA5, ABCA6, ABCA7, ABCA8, ABCA9, ABCB1, ABCB10, ABCB11, ABCB4, ABCB5, ABCB6, ABCB7, ABCB8, ABCB9, ABCC1, ABCC10, ABCC11, ABCC12, ABCC2, ABCC3, ABCC4, ABCC5

Column: NIHMS635306-supplement-4.xlsx-Sheet1-Unnamed_1
Caption: revealed that TP53 mutations were associated with poor risk cytogenetics and a worse prognosis (**Suppl. Tables 6**)
Genes (29): ABCC6, ABCC8, ABCC9, ABCD1, ABCD2, ABCD3, ABCD4, ABCE1, ABCF1, ABCF2, ABCF3, ABCG1, ABCG2, ABCG4, ABCG5, ABCG8, ADCY10, AGBL1, AGBL2, ALG6, ARMC3, ASXL1, BCOR, C7, CACNA2D3, CBL, CEBPA, CECR2, SPATA31E1

Column: NIHMS635306-supplement-4.xlsx-Sheet1-Unnamed_2
Caption: revealed that TP53 mutations were associated with poor risk cytogenetics and a worse prognosis (**Suppl. Tables 6**)
Genes (29): ADGRV1, BRINP3, CELSR3, CFTR, COL12A1, CSMD1, CSMD3, DMD, DNMT3A, DSCAML1, DYNC1H1, ETV6, EZH2, FBN3, FLT3, GATA2, HCN1, HMCN1, IDH1, IDH2, IL17RD, JMJD1C, KCNQ3, KDM6A, KIF21B, KIT, KRAS, KRTAP10-7, SUPT20H

Column: NIHMS635306-supplement-4.xlsx-Sheet1-Unnamed_3
Caption: revealed that TP53 mutations were associated with poor risk cytogenetics and a worse prognosis (**Suppl. Tables 6**)
Genes (23): KSR2, LUC7L2, MAGI1, MAGI3, MAP2, MAX, MGLL, MYH14, NEFH, NF1, NPM1, NRAS, NUP98, OBSCN, OCA2, OR4B1, PCLO, PHF6, PKD1L2, PKD1L3, PKHD1, PTPN11, PTPRJ

Column: NIHMS635306-supplement-4.xlsx-Sheet1-Unnamed_4
Caption: revealed that TP53 mutations were associated with poor risk cytogenetics and a worse prognosis (**Suppl. Tables 6**)
Genes (29): PTPRT, RAD21, RBMX, RFX4, RUNX1, RUNX1T1, SDK1, SDK2, SI, SMC1A, SMC3, SPACA1, SPTBN5, STAG2, SULF1, SUZ12, TAP1, TAP2, TBX15, TET2, TJP1, TP53, TYRO3, U2AF1, UMODL1, WDR64, WNK3, WT1, ZFHX2

Column: NIHMS635306-supplement-6.xlsx-Sheet1-Unnamed_1
Caption: mutations in the diagnostic t-AML sample also were present in this prior banked sample (**Suppl. Table 8**)
Genes (8): ETV6, FLT3, IDH2, NPM1, RUNX1, STAG2, TET2, U2AF1

Column: NIHMS635306-supplement-6.xlsx-Sheet1-Unnamed_2
Caption: mutations in the diagnostic t-AML sample also were present in this prior banked sample (**Suppl. Table 8**)
Genes (13): ASXL1, EZH2, FLT3, HMCN1, IDH1, IDH2, NPM1, OBSCN, PHF6, RUNX1, TET2, TP53, UMODL1

Column: NIHMS635306-supplement-10.xlsx-targeted_gene-Supplementary_Table_10_Extension_sequencing_coverage
Caption: 1d–e. Structural variants and somatic copy number alterations were uncommon in these t-AML cases (**Suppl. Table 2**)
Genes (139): ABCA1, ABCA10, ABCA12, ABCA13, ABCA2, ABCA3, ABCA4, ABCA5, ABCA6, ABCA7, ABCA8, ABCA9, ABCB1, ABCB10, ABCB11, ABCB4, ABCB5, ABCB6, ABCB7, ABCB8, ABCB9, ABCC1, ABCC10, ABCC11, ABCC12, ABCC2, ABCC3, ABCC4, ABCC5, ABCC6, ABCC8, ABCC9, ABCD1, ABCD2, ABCD3, ABCD4, ABCE1, ABCF1, ABCF2, ABCF3, ABCG1, ABCG2, ABCG4, ABCG5, ABCG8, ADCY10, ADGRV1, AGBL1, AGBL2, ALG6, ARMC3, ASXL1, BCOR, BRINP3, C7, CACNA2D3, CBL, CEBPA, CECR2, CELSR3, CFTR, COL12A1, CSMD1, CSMD3, DMD, DNMT3A, DSCAML1, DYNC1H1, ETV6, EZH2, FBN3, FLT3, GATA2, HCN1, HMCN1, IDH1, IDH2, IL17RD, JMJD1C, KCNQ3, KDM6A, KIF21B, KIT, KRAS, KRTAP10-7, KSR2, LUC7L2, MAGI1, MAGI3, MAP2, MAX, MGLL, MYH14, NEFH, NF1, NPM1, NRAS, NUP98, OBSCN, OCA2, OR4B1, PCLO, PHF6, PKD1L2, PKD1L3, PKHD1, PTPN11, PTPRJ, PTPRT, RAD21, RBMX, RFX4, RUNX1, RUNX1T1, SDK1, SDK2, SI, SMC1A, SMC3, SPACA1, SPATA31E1, SPTBN5, STAG2, SULF1, SUPT20H, SUZ12, TAP1, TAP2, TBX15, TET2, TJP1, TP53, TYRO3, U2AF1, UMODL1, WDR64, WNK3, WT1, ZFHX2

Column: NIHMS635306-supplement-5.xlsx-taml_extension_all_tier1_2013_0-Unnamed_6
Caption: were associated with poor risk cytogenetics and a worse prognosis (Suppl. Tables 6 & **7**)
Genes (73): ABCA1, ABCA10, ABCA2, ABCA4, ABCA7, ABCA9, ABCB11, ABCB4, ABCB5, ABCC11, ABCC12, ABCC5, ABCC6, ABCC8, ABCD4, ABCF3, ABCG1, ABCG5, ADAM21, ADGRV1, ARMC3, ASXL1, BCOR, CACNA2D3, CBL, CEBPA, CELSR3, COL12A1, CSMD1, DMD, DNMT3A, DSCAML1, ETV6, EZH2, FBN3, FLT3, GATA2, HMCN1, IDH1, IDH2, JMJD1C, KCNQ3, KIT, KRAS, KSR2, MAGI1, MYH14, NEFH, NF1, NPM1, NUP98, OBSCN, PHF6, PKD1L2, PKHD1, PTPN11, RBMX, RUNX1, SDK1, SDK2, SI, SPATA31E1, SPTBN5, STAG2, TAP2, TET2, TP53, TYRO3, U2AF1, UMODL1, WDR64, WT1, ZFHX2
